Gene lists read by software from the paper's tables and supplementary files (Rummagene). Names were converted to human gene symbols, whatever the organism studied; row order is not kept.

Genes (7): HNRNPA0 SRP54 SRSF9 HNRNPC PTBP2 TIA1 CELF2
Column: JCP-234-15836.nxml--Splicing_factors
Caption: gene expression levels obtained from the TCGA, seven survival‐associated splicing factors were identified (Table **2**)  Prognostic survival‐associated splicing factors for HNC patients in multivariate Cox regression analysisCELF2HNRNPCTIA1SRP54SRSF9HNRNPA0PTBP2

Paper: PMC6618130
